Paper: PMC8203294
Gene lists read by software from the paper's tables and supplementary files (Rummagene). Names were converted to human gene symbols, whatever the organism studied; row order is not kept.

Column: elife-64204-supp9.xlsx-Enhancer_1-Transcription_factor; elife-64204-supp9.xlsx-Enhancer_2-Transcription_factor; elife-64204-supp9.xlsx-Enhancer_3-Transcription_factor; elife-64204-supp9.xlsx-Enhancer_4-Transcription_factor; elife-64204-supp9.xlsx-Enhancer_5-Transcription_factor
Caption: the five candidate enhancer peaks for both ALDH1A1high cell lines and ALDH1A1low cell lines (**Supplementary file 9**)  Binding of TFs at the regulatory region of ALDH1A1 in human cell lines
Genes (319): ZMIZ1 MBD4 HHEX ZKSCAN8 ZEB2 RNF2 PBX3 SUPT5H ZNF711 RAD21 TRIM24 TAF7 ZNF592 CREB3 TBXT CDK8 PTTG1 ZNF24 RUNX2 HINFP NFRKB ZSCAN29 COPS2 ARID1A KLF13 RUNX1 ZNF83 ZNF197 ADNP THAP1 NCAPG2 APOBEC3B NKRF STAT1 ZNF512 LARP7 TGIF2 ZNF384 SIX5 TFAP2A CEBPB L3MBTL4 ZNF263 E2F6 ZKSCAN1 DIDO1 NR2F6 SP1 HLF KLF10 BHLHE40 AHR NKX2-1 SMARCE1 USF2 FOXP1 NFYB TAF1 BACH1 MAFG GREB1 KLF16 ZMYM3 GATA2 MEF2A POLR2A TCF4 ZNF18 ESRRA SMARCA5 ZNF207 BCOR NR2F1 CDC5L NCOA1 HES2 IRF1 HOXB13 TSC22D4 GATA3 STAG1 HMBOX1 CREB1 NR3C1 FOXA2 KMT2D SMC1A L3MBTL2 ARID3A PIAS1 ZNF687 TCF7 DNMT3A SPI1 MNT ELF1 CUX1 MED1 ATF4 KDM5B NCAPG PAF1 CTBP1 PML KDM3B SUZ12 HNF4G MAX KLF1 MYNN HSF1 HLTF ESR1 DDX20 BCL3 CBX1 SMC3 TBL1XR1 CEBPG SMAD4 PTPN11 ARNT NIPBL ZBTB33 SREBF1 RUVBL1 FOSL1 TOP1 ZNF175 STAT2 GABPA NR5A2 TEAD4 FOXO3 MAFF DEAF1 ZBTB40 KLF9 PYGO2 HCFC1 ELK1 BRD3 HEXIM1 MECP2 RARG LEF1 JUNB MIER1 NFE2L1 HDAC8 HMGN3 DNMT3B ZEB1 PBX2 TRIM28 YBX1 TASOR ZNF143 KDM4B SOX13 SRF IKZF1 MRTFB ETV1 ZBTB7A GTF2F1 ZNF217 ZNF589 HDGF KDM1A MBD2 SUMO2 SSRP1 ZNF318 PHIP EGR1 TEAD2 CEBPA CNOT3 LMTK3 TCF7L1 NFE2 RARA TRIM25 SMARCB1 POLR3A MEN1 PRAME NR2F2 PHF8 IRF9 TCF12 BRD2 RFX5 NRF1 ORC2 MAZ YY1 TAL1 MLLT1 DPF2 TFAP4 NFIC NONO E2F4 ATF3 TLE3 CEBPD CREM TCF7L2 ASCL1 SMARCA4 DPF1 TBP SCML2 CHAMP1 EWSR1 ATRX REST KAT8 HBP1 KAT5 FOSL2 CTCFL HNF1A RCOR1 EP300 GTF2E2 SIN3A MBTD1 ZNF639 ZNF644 ZNF584 ZC3H8 RELA FOXA1 ZXDC GATA1 MYBL2 HDAC2 CSDE1 JUN KLF4 MXI1 CAVIN1 NFYA SP2 INO80 CHD2 ZSCAN2 TFAP2C GATA4 FOXJ2 MEF2D MTA3 GATAD2B ZFX ZBTB11 EMSY ASH2L TARDBP TFDP1 FOXK2 E2F5 MYC MAFK ICE1 SMARCC1 WDHD1 HNF4A PKNOX1 SATB1 GRHL2 AR USF1 FLI1 PLRG1 DNMT1 EZH2 BRD4 HDAC1 TP53 ZNF75A FOS FOXM1 EPC1 SFPQ NFIL3 RFX1 NR2C2 ZBTB2 ZNF701 RBBP5 SPDEF SMAD3 NBN RAD51 CBX3 CCNT2 ID3 ZNF274 CTCF HES1 ZNF740 ERG HEY1 NELFE JUND STAT5A MTA2 NFIA CHD1 ETV4 ATF1 ZNF766 KMT2B BCLAF1 ETS1 H2AZ1
